Paper: PMC7319976
Gene lists read by software from the paper's tables and supplementary files (Rummagene). Names were converted to human gene symbols, whatever the organism studied; row order is not kept.

Column: 41598_2020_Article_66966.nxml--Upstream_Regulator
Caption: are linked to directional gene expression patterns observed in this dataset (Tables 1 and **2**)  Regulators that may mediate age-related changes in gene expressionOSMButyric acidCSF3THRBPP1Mir-16-5pPRDM1PS98059NFKBIIL6MYD88TP53ERK1/2PPARAβ-estradiolAKT1MYBFGF2PI3K complex
Genes (12): FGF2 TP53 MYD88 THRB PRDM1 MYB NFKBIA PPARA OSM CSF3 AKT1 IL6
